Paper: PMC9357074
Gene lists read by software from the paper's tables and supplementary files (Rummagene). Names were converted to human gene symbols, whatever the organism studied; row order is not kept.

Column: 41419_2022_5134_MOESM7_ESM.xlsx-Sheet1-Table_S3_The_40_robust_differentially_expressed_genes_by_RRA_analysis
Caption: among which 20 genes were upregulated and the other 20 genes were downregulated (Table **S3**)  Supplementary_Table3
Genes (40): BANP, CAV1, CCRL2, CD3D, CLIC2, CTSC, CXCL1, CYP4B1, CYP4F3, DPEP2, ELOVL4, ETFA, FOS, HCAR3, IL6ST, KCNJ9, KDM4B, LAMP3, LPAR2, MATN3, MME, MX2, NOTCH1, NUP214, PFKFB2, PGGHG, PLAC8, POP4, PRKCZ, PSMA5, PTGS2, RBX1, RELA, RPL3, RPS4Y1, SCP2, TBL1X, TFEB, TNF, UGP2
